Source: Rummagene, which extracts columns of genes from supplementary tables. Genes are given as human symbols even where the study used another organism, and not in the table's order.

Genes (589): ITGA10, CDK2, PRDX3, RNASE3, KCNG2, DPEP2, DRAM1, SRXN1, PTX4, MAD2L2, CYFIP1, KCNJ2, ARHGEF17, TXLNA, SNCB, ARRDC2, LDLR, ACOXL, SCN1B, RCOR3, FFAR3, PGK1, NETO2, CYSRT1, PEAK3, IDH3A, NFATC4, ASPSCR1, MYH11, FLOT1, ZDHHC11B, TEKTIP1, LGR6, C4B, BACH1, MRTO4, CES1, LIMK2, TSPYL1, TALDO1, GPR25, ANO5, IL15RA, FKBP5, MORN3, GZMB, CISH, ACVRL1, SLC39A8, SLC27A2, WNT7A, SERTAD3, EPHA1, PBXIP1, DHRS3, GDPD3, RUMY1, MTHFD2, ENO1, RASSF1, DFFA, C1QC, WDR54, GRAP2, ARHGEF1, SUN2, LETM1, PPP1R3B, MED21, SLC9A3, CKLF, HMCES, KCNE1, AHDC1, TAL1, VKORC1, TMEM165, ARL4D, FXYD7, P2RY2, TBX21, XRN2, TMOD4, KAT7, MAFB, STOM, TGFBR3, CDC14B, TBCC, DNPH1, GNPDA1, RBM8A, NPM2, HDGFL3, DDTL, KIF22, DYSF, PAM16, UCK2, CHST13, ZNF800, MS4A4A, FRA10AC1, THRA, WDFY3, IL2RA, TRIM23, GRINA, UMAD1, NUSAP1, SDS, SEMA6A, PDIA6, SRGAP1, LAMP5, NME1, RCCD1, VAMP2, TAF4B, CTSA, P4HB, SMURF2, ACOT7, CCDC150, ELANE, SLC39A14, BCAM, PIM1, PAGE2B, TSSK3, LILRA5, GLCE, MUC1, CPD, NLRC4, CCDC66, KRT7, SLC45A1, SMIM1, MAP4K2, TBC1D22B, METTL27, APBB1, FRMD4B, CXCR4, SIAH3, ACADSB, ACSL1, PYHIN1, ZBTB42, CLEC4D, ACTN1, CRYL1, STAMBPL1, CDKN2D, TLE1, TSLIG2, NLRP6, CBX4, NOP16, PCDH1, UBASH3B, STEAP3, EBI3, ABHD17B, CD40LG, PHF12, UGGT2, TNIP2, WIZ, MCEMP1, PTTG1, DRC2, RETREG3, GAS6, SH3BP5, C2CD4B, LRRC46, TNFAIP6, PLPP3, CDADC1, RASSF3, AIMP2, H3C6, TNIP3, PDCL, PTPN4, AJUBA, SERF2, F5, DNAJB1, YBX3, TMEM134, TREML1, CD248, UGCG, SLC12A5, MMP23B, EXOC3L4, ABHD17C, LRP3, CNNM3, SH3PXD2B, NFKBIZ, SBK1, BATF, OLFM2, CTSB, MBOAT7, CCM2L, TTC39C, BCAS4, MARCHF9, FGFBP2, DPM2, NFE2, LRFN2, H3-7, S1PR1, PODN, MAPK11, RNF122, TBC1D10A, HSPA6, CSPG4, CSF1R, ZNRF1, PRF1, THEM5, ADM, RRBP1, FBLN1, RAB32, TSEN54, CRISPLD2, TOGARAM1, ZNF827, PDGFRB, CTCF, CREG1, S100A8, F2RL1, FBXO32, CPLANE2, RAPGEF4, SORBS3, ECE1, LMAN1L, SPRED1, EDN1, ASGR2, KCNJ14, FAM89A, AXIN2, WNT11, NKIRAS1, LRP10, TSPAN10, FAS, PLVAP, CDR2, SPTB, RNASE2, SLC2A5, CACNA2D2, NOTCH1, ID3, SBNO2, RAB3IL1, SEC31B, PDGFB, GSN, PAFAH2, COX6A1, DUSP3, ITGA2B, NDUFA5, NEU3, CSF2RB, MIB1, PIK3R1, ST6GALNAC1, PGD, ITGB3, MAP7D1, MON1A, BNC2, C15orf61, BTN3A1, ARPC5L, P2RY1, CLU, TXN, LTC4S, IL34, INTS10, GLT1D1, OSER1, CPNE2, LRRC59, FAM227B, SOX6, CHMP7, CPNE9, TSNAXIP1, MRPS12, PDZK1IP1, PPP3CC, RETN, BGLAP, KREMEN1, CCSAP, ANKRD22, CDC7, HSD17B11, ENPP2, LMNB1, SQLE, SERPINB10, CCDC86, DLG1, RNF157, ZNF266, CLNK, BNIP3, FURIN, CEP19, BTBD10, CDKN1B, PAICS, CCDC171, NECTIN2, IER5L, KLRC3, MTMR11, SEMA4C, TMEM37, CCT5, NPAT, PIGL, CRLF3, S100P, DBP, ARVCF, RNF144B, COL13A1, BCL9L, ITGA7, PGS1, GIPC1, HIP1, SEPTIN9, ACACB, VAV1, HS6ST1, IFI30, RNF113A, AK3, KANK2, KANK3, CIRBP, GTF2IRD1, SCN9A, UBE2J2, IL16, BLVRB, DPH2, CYBC1, UBE2E2, B4GALT5, ABHD3, SIAE, SLC4A4, ERFE, MGST1, PLIN2, KDM7A, CTDSPL2, FAM229B, SLC12A9, TNFRSF10C, CKAP4, TSNAX, MRPS26, LGALS8, C5AR2, DNAJC6, ZC3H10, SYNE1, PHB1, CDC25C, ZNF354B, ADD2, TMEM185B, CLIC2, ZNF683, CREB5, FCGR1A, TMEM176A, AGL, TRAPPC5, LRG1, ELMO2, TIAM2, LPIN1, LRRN3, CD163, APPL2, IKBIP, FHDC1, NCALD, QARS1, LIMD2, FKBP11, DLL4, CEP78, CDK2AP1, AMMECR1, CMTM5, REXO2, SLC1A3, TOB1, NAPSA, SLC3A1, NDRG2, DACH1, HPCAL4, POLR2L, GP9, CACNB3, DDHD2, PHTF2, CAPN8, HEMGN, CTSF, PROB1, KCNH8, FOXK2, SLC25A19, PKM, SHQ1, TXNDC16, RNF44, FLVCR2, CD160, VWA5A, WLS, ITGA5, CKB, ATP6V1C1, BCL6, SLC1A7, CH25H, SLC6A19, FAM209A, NUCB1, IFRD2, STING1, CCDC78, CNPY4, DAPK3, ITGA6, MT1H, MVP, VSTM1, MMP14, ARTN, RAB6B, MYL4, PFKP, SLC43A1, PTAFR, CCL5, PABPN1L, GREM2, LLGL2, CEP152, TMEM45B, HYOU1, SACK1A, SLAMF8, DUSP2, TMCC2, RASL10B, DCTPP1, HAPLN3, ANKLE1, SLC25A37, VSIG1, PRDX1, CEL, GPRIN3, MARCO, GPR42, SUSD3, ZFP36L2, CCM2, CANT1, JAK3, ST3GAL4, GGT5, ACTR3C, DGKG, GNE, UBTF, BOP1, COL24A1, POMT1, HBG1, PTPN1, CNP, GPR65, FAM110B, SYNJ2, S100A9, FOXJ2, FPR2, LPCAT3, C1QB, AP3B2, CRTC3, AMIGO1, UGP2, CD3G, TMEM45A, GATA3, S100A12, FAM20A, ZNF578, FFAR2, CFLAR, LAT, TSPO2, GMPR, ARRB2, OXER1, KDSR, MTHFS, STK4, SRPRB, DTNBP1, ZHX1-C8orf76, FAM184A, FAXDC2, NRCAM, HDX, AQP3, TAPBP, GYPB, SERPINB1, NOG, TMT1B, MATCAP1, PYCR1, GGTA1, SNRK, PRSS23, SHD, KLHL22, GAS2L3, LENG9, CRELD2, ANKDD1B, PLCD1, SFN, ABCC3, TERF1, FAM117B, CEP112, NCOA2, CD36, SLC4A11, PDK4, TIPE3, MRS2, TSPO, SPARC, PLBD1, C3, CLEC6A, TSLIG3B, UBXN8, STAB1, NOL3, MPO, MERTK, TNNT1, NOXA1, GRAP
Column: 13040_2024_374_MOESM1_ESM.csv--hgnc_symbol

Genes (20): RAB27A, PRRC2A, KRT74, ZBTB46, BLTP1, BLK, GALNT17, SMPDL3B, F12, SATB2, HHEX, PIK3R1, PLOD1, BRK1, ADCY9, JAK1, NBN, PLXND1, ARMH1, CCL18
Column: 13040_2024_374_MOESM2_ESM.csv--UCSC_RefGene_Name

Genes (1889): ZBTB44, CDHR3, PORCN, GLRX, NPRL3, CRLF3, RSF1, KDSR, CHST2, AXIN2, NME1, BMAL2, HSF2, EIF1AD, CFAP36, MFSD2B, PELO, PANK2, CCDC86, POMP, IKZF1, SDHC, WNT10B, HIF1A, MED15, ISOC2, CSF2RB, EPB42, SURF4, EHD4, CD72, PDCL, TARBP1, GIPC1, NDFIP2, SASH3, PDIA5, CLEC2D, LUC7L, RAB8B, MTLN, CCT6A, TSPYL1, PA2G4, ESPN, ARL4C, ZNF786, DPP3, LRRC61, TNIP1, UGCG, PSMB2, CD3E, MAP3K8, ODF2L, GALE, TRAFD1, HK1, P2RX5, CPD, ATP2A3, PMM2, MGAT1, P4HB, DYNLRB1, FBXO32, FKBP4, SCN4A, ARL2BP, TSPAN32, GLRX5, TBL2, TOMM5, RFX3, SLC27A2, SRRM5, WDFY3, SMIM3, MTDH, BST2, HBD, CDC42EP3, SLC43A1, LMBR1L, HBG2, NAA40, EVI2A, ARNT, KDM7A, LRP10, PODN, HYAL2, VDAC1, ZNF675, FURIN, FGF9, LILRB1, TPRG1L, GJA3, LDHA, TRAM2, H2BC9, SGTB, CCSAP, CTSB, YBX3, PHLDB2, GRPEL1, MTHFD2, FRMD4A, AJUBA, LILRA2, WDR54, ITGAL, RNF113A, AVPI1, CXCL16, SMIM12, ST6GALNAC1, SRGAP1, ELF1, ACYP1, ACP3, GBP2, BRWD1, HSP90B1, GBP1, CCT7, SCML2, TMX4, AGTPBP1, NELL2, FSTL3, CEP131, KCNH8, NFYB, AFG2A, NRBP2, PPP3CC, PRPF38B, SNRPA, LCP1, BATF3, TRMT1, AK6, CCDC71L, MT2A, KLHL15, PCSK7, DLK2, CDKN2D, TPM4, BMP2K, NDUFAB1, MKRN1, DPH3, RGL4, ALPK1, PGD, STEAP3, POP1, MIXL1, TRIM25, RAB3IL1, RYBP, ITGA10, PROB1, S1PR5, LRRC59, ANKRD22, B3GALNT1, ACTN3, SLC6A6, COL6A2, STX11, S100A9, PFDN1, COL9A2, CNPY4, LMAN1L, HSPD1, WASL, ARHGAP12, TMEM86A, SBNO2, BNIP3, MATCAP1, ATP13A2, DBP, BCL3, CYBC1, HIC1, SRXN1, SEZ6L, PPIB, ZNF219, GPR42, RASSF1, PLXNA1, DYNC2I1, IFIT1B, SENP7, FAM229B, LDB1, MRPL55, FAM20A, APIP, PGK1, MTERF4, IL31RA, RHOF, FOXK2, SEMA6C, LNX2, DACT1, TBX21, CYFIP1, LILRA1, SACK1A, GGT5, SMPDL3A, C2orf15, CMAS, PDE9A, CSRP1, TMOD4, ZNF787, TCAF2, ZNF791, SBK1, ZNF711, NCOA2, TTC7B, CASP7, PEX1, OSBPL8, JADE1, KAT6B, TNFRSF13B, PSMG4, ETV5, NDUFV1, PPP1R3B, MFSD11, AIMP2, TXN, TM9SF2, S100A8, LYNX1, MMP25, DFFA, KCNE1, CPEB2, SEPTIN1, MMP23B, POU3F3, LMLN, PLOD2, STING1, PRXL2B, CHLSN, DSTYK, TRIM69, C11orf71, CYRIB, RNF10, SMIM1, ARRB2, NAB2, CDK13, KARS1, CANX, STAG3, HERPUD2, MTA1, TES, RHOC, ANXA3, NUTF2, RNASE1, KCNJ2, VTI1B, TAL1, PDE4DIP, KLHL3, CSGALNACT2, ALDH1L2, GYPA, HBQ1, PRELID1, SRM, ARHGEF9, CARS1, ITPKB, EPS8, SPATC1, H2AC6, HCK, IFNGR2, MRPL52, POLE2, LAP3, RAPGEF4, ST13, ARMC6, TOB1, NPDC1, ZNF561, KANK2, LAT2, PDK1, POU6F1, CAMK2G, CD86, MUC1, ETFDH, CD36, IFI35, BCCIP, DIAPH3, TNFRSF10C, SF3A2, NDUFB2, ETS2, CTSA, CNTNAP1, MARCHF2, NCALD, PRPS2, JUND, DCAF12, PSMB3, ADK, SUN2, ADM, RNF138, GFUS, CACNA2D2, CARM1, SPTA1, PER3, LRG1, HTRA3, COX5A, NFE2L1, TAF4B, NLN, PDZD4, GMPR, CLPTM1L, SCCPDH, RNF122, BSG, ACADVL, DEGS2, CEP78, MYDGF, TOMM40L, MIMS2, ECPAS, TEX261, HYAL3, OAZ1, SQLE, HDGF, ABR, CD46, BOP1, CD63, TDRD9, ECE1, BAZ1A, VPS51, SERF2, OSBPL9, KISS1R, LARGE2, TXNDC16, SLC2A4RG, ACSL1, HELQ, TP53I3, SDS, ARID5B, SNRPN, SEC31B, TBCC, SORBS3, NLRP6, TMEM94, SUZ12, TSLIG3A, NMI, PGAP3, SLC39A8, DPEP2, ATL3, FXYD7, FICD, ADD2, MEF2D, UBQLN4, ZGRF1, SLCO4A1, ENO2, UCK2, TBC1D10A, CCDC59, KIF21B, MAGED2, BLVRB, SIX5, PIK3R5, SDF2L1, CMTM8, PCTP, NOL3, MTFP1, MYBPH, DNAJA1, GPRIN3, ZNF683, PRMT5, ASL, CARHSP1, RAP2B, MRTO4, B4GALT5, FARSA, GINS2, IFNAR1, SLC35A4, CDC14A, FKBP11, C1GALT1C1, MAP3K3, WNT11, PADI4, MRPS23, BTG1, IL36R, SLC6A9, LSM14B, SYNE1, SPPL2B, GATA1, WDR46, ZFAND2B, MAP4K2, VMA22, PROX1, KANK3, RPS6KB2, LRP8, CSF3, UGP2, ALAS2, CA8, NT5DC2, OSTC, HYOU1, TMEM79, CD160, NUAK1, SRI, RECQL4, TAGAP, ENC1, TMEM204, GSTM2, ZNF563, PSMD14, CC2D2B, TRMT11, ARSG, RAB4A, PSMD1, SLC6A19, KLF3, MYL6, UBALD2, WIZ, DMTN, SLC38A1, CCDC66, SUSD3, RETREG3, IKZF2, HDAC7, COL7A1, REXO2, C5AR1, FAXDC2, GPATCH4, ARID4A, SMURF2, OLFML2B, DPM2, HEMGN, SQOR, CCL28, PLLP, MFNG, GPR171, DENND4C, HNRNPA0, NUCB1, USB1, EBNA1BP2, POC1B, SEC61A1, CPT1A, NPHP3, EBI3, FDPS, UBE2J1, FOXI1, PHB1, UBXN8, FFAR1, CD300LB, CTCF, PDIA6, ID3, MZB1, HCFC1, PIM1, PTAFR, CBX4, CYSRT1, TMEM176A, ACADSB, GCNA, SRPRB, KLHDC8A, CCM2L, GP9, SNAPC5, CCNP, NR1D1, SLAMF7, CUEDC1, PRSS27, TERF1, SNF8, PKM, FRMD4B, SPG7, PROS1, SLFN14, UBB, SKAP1, SRSF3, XCR1, MS4A4A, TSC1, PRDX6, AKNA, SLC4A7, FLVCR2, DCAF6, NADK, SELL, SELENBP1, PHF12, GNPDA1, PRDX4, RNF144B, MRC1, TCF20, DRC4, ANKZF1, AMPD2, BCL2L1, DTX3L, NLRP1, FMNL2, ATP1B2, CROCC2, ZMPSTE24, SPTB, LBH, MYEF2, ACTR3C, AGO4, THRA, DESI1, COQ10A, IFI30, STARD9, SGSM1, CDC14B, GRINA, CSTF2T, CDC42BPG, PRKAG2, MATK, ABHD17B, MARCHF9, PARP8, TFDP1, YRDC, DPH2, MIIP, ARHGEF37, PSPN, ALPK3, FCGRT, FCRLA, CA1, LGALS8, ANK1, PWWP3A, AFAP1, FHDC1, MAD2L2, HSP90AB1, LACTB, DBH, HBM, TMEM245, PTDSS2, FECH, IFRD2, PSIP1, RCCD1, CBX7, SELENOW, TTC12, KLRB1, WNT8B, ATP5IF1, ELMO3, SNX3, LINS1, RSAD1, MSH4, PI4K2A, CARD6, CKAP2, P2RY1, SH3BP5, COX7B, ASPHD2, SEC23B, HAPLN3, EFCAB8, LETM1, AKR1A1, ZBTB32, RNF166, DHRS13, RNF182, CCT3, PFKP, ACTR1B, DHCR24, MPPE1, IGF2BP2, VSIG1, LENG1, DHRS3, GPC2, GEMIN4, PBXIP1, LY96, C5AR2, CDIP1, CLIC2, LTBP4, EXD3, ATOSA, PAFAH2, LGALS3, RFFL, RPN2, HELZ2, JUNB, SMYD3, PDGFD, HIP1R, CYP4F3, KRT7, SEC24D, PAQR9, MARCO, FCMR, TMCC2, PUS1, GZMM, ATG16L1, FCGBP, RBM38, MMP14, CKB, IFI16, RILP, NRDC, TLCD4, EGFL8, MADD, HM13, BORCS6, SMIM30, ZNF446, TLR8, BMP8A, DHX16, KIAA0753, RHOT2, CD96, TMEM185B, COA7, TMEM59, MPO, HPCAL4, C1orf21, TMT1B, LMNB2, ZNF75D, MRFAP1L1, MCUB, PAPOLA, PCBP4, DNAJB11, COX8A, NUMA1, SYTL2, DNAAF1, SCN9A, DRC2, KLRC3, AXIN1, ADGRG3, KCTD7, CPEB4, JAK3, POLM, MANF, FERRY3, LDLR, SSX2IP, ALDH18A1, POLE4, IMPDH1, TOP1, SLC29A2, NFRKB, CDC7, ABTB1, STAMBPL1, RAB6B, MRPL15, ZNF699, UBE2Q2, RAB10, NMT2, FBXO33, PDP1, BATF, MGAT2, DOP1B, CD248, ASCC2, CCNL2, MAMDC4, UBE2K, SERPINB10, C1orf116, TBCB, IL4I1, PRKAR2B, ATXN7L1, NPL, ZBTB7A, SHPRH, SOD1, NOXA1, CFL2, YWHAG, CCDC88C, C1QC, THEM5, CCL5, TMEM97, USP32, RNF149, TUBA1C, TSPO2, COL19A1, PRKAB2, DLG5, ANKRD44, PLSCR1, GNE, RNASE2, TMEM116, GYG1, MMD, ADHFE1, LAIR1, FBXL8, MYBL2, HBG1, TGFBI, CLNK, CILK1, BCL9L, MYL4, ZMYND11, PEX26, ITGA5, GET3, SLC66A2, SCD, NRCAM, HHLA2, ZFAND1, RHD, DCAF15, TRIM23, RAP1GAP2, CCT5, RAB3IP, HSP90AA1, KIF22, CHIC2, CEP57, RGL3, SLC38A5, KLF13, FFAR3, STAB1, HEPACAM2, ITM2A, CLEC6A, GGT7, PNKP, MT1H, TGFBR3, DTX3, TRUB2, SLC22A4, E2F8, LFNG, SAC3D1, S1PR1, STRADB, UPF3A, CASP5, TOGARAM1, TFDP2, NETO2, KLF2, FUNDC2, SPAG5, CNPY2, RFX1, PGGHG, SLC25A39, SPRED2, PSMA3, SNRK, SCN1B, ANKLE1, GPR84, TIPE3, UBTF, SETMAR, PIK3R1, TESC, RBMX, SRSF5, GRK2, VWCE, STMP1, TUBB2B, LARP4, SERINC1, HIP1, MTCL1, ZMYM3, COL13A1, TC2N, TNS1, CANT1, HMCES, DPCD, EXOC3L4, MED16, FSD1, ABHD17C, SERTAD3, PSMB5, UVSSA, ARHGEF11, MED21, AQP9, OAZ2, CEP126, CDKN2AIP, C11orf21, RCC1, PTPN2, MBOAT2, PGS1, HBZ, RAVER1, MICU3, LPCAT3, PLCD1, S100P, PKIA, TRIP6, YPEL1, DDHD2, PSMB6, ACOT7, RBAK, ZNF708, HSPA6, OTUD1, BAG1, BORCS7, CCDC78, MAPK13, TSNAX, PNRC2, FAM209A, E2F2, AKR1C3, FAM111B, HNRNPC, B3GNT7, BRD3, SBF1, BFAR, MOAP1, SMG9, GLT1D1, SIRT6, OSER1, PPP1R12A, AGPAT3, HSPB1, SLC7A6, OCIAD2, NTN5, PTPN22, NUS1, SLC4A1, PLBD1, LENG9, RUVBL2, MINK1, KAT2A, DOCK5, FCGR1A, TRIM47, BPGM, ADGRG1, ADGRB2, CIMIP5, ITGA6, PTPRH, UQCRQ, DGAT2, UPP1, STAT3, TRAT1, VASP, PANX1, ELOB, CHI3L1, SH3YL1, KREMEN1, LPIN1, PRSS23, CREG1, CRYL1, ERFE, CD37, PPM1N, NCK1, IFFO1, IRF7, NSD3, DRAM1, ARHGEF1, YPEL5, LSR, ATAD3A, TXNDC11, CLU, CLEC4D, ARHGAP45, CD3D, UGGT2, SKA1, CISH, CAVIN3, CLSPN, TMEM176B, ZNF831, UBE2D3, SPR, TASP1, PACS1, PRR12, AUTS2, SH3PXD2B, PPA1, ARHGAP25, CES1, PAGE2B, DLG3, RASA2, SOX4, USP20, PLOD1, TTC28, ZDHHC16, ATP6V1C1, NSMCE3, GCH1, RAP1GAP, ZNF853, LYAR, TPR, CDADC1, HLX, AHR, ANKRA2, VKORC1, FBXO8, SSH2, MAP3K5, DTL, RRBP1, ATAD1, ATP1B1, MBTD1, POFUT1, ST3GAL5, FBXO6, MCM3, PLEKHA1, RCAN3, ARHGAP9, SLC12A9, GM2A, PHTF2, ZC3H6, GINS3, DGKZ, ALDH4A1, ZFC3H1, CTSE, TTLL12, DUSP3, ZNF827, CASK, ATOX1, PNKD, MAP7D1, HIPK3, RIN2, MLF1, ADM2, ANKRD53, BTN3A1, H3C6, LRRN3, KIAA1549L, MCM4, TUBA1B, SLC6A8, VWA8, HDLBP, CCDC141, KAT7, EIF4G1, UBXN11, CLN6, ASF1A, NME2, CPNE8, PDIA3, XRN2, RAN, CDC42EP5, ATP5F1E, ZBTB12, ITCH, OSBPL5, ALOX15, ZFP36L1, MAGEE1, RSRP1, CD5, CDC6, DEPP1, KIAA1328, ZBTB4, OGFOD3, P2RY10, CDK1, GPR65, EBPL, TTC39C, RASAL3, MRPS26, LMNB1, ARVCF, SYNGR1, RBX1, NEIL2, GLMP, APBB1, ZCCHC18, SLC39A14, ZNF76, ATP5MC3, TBC1D20, CSF1R, RCOR3, COL23A1, DIPK1A, GAS6, SLC19A1, ARPC5L, SLC23A1, AURKA, HLA-E, CTDSPL2, TMEM134, PCBD1, CTSZ, RGL1, TNIP2, OLFM2, CD180, SPEF2, PHF3, WDR12, ABRAXAS2, CR1, LAG3, MYH11, TOMM7, CLIP1, IL6, PRRC2B, LAMP5, SOX6, JADE2, PSPH, DDOST, TRAPPC5, BEND4, ITGA7, ADCY3, FAM241A, SLC25A30, FKBP5, PRDX2, LILRB4, CHMP7, STX12, LDLRAD3, FMNL1, GAPDH, IL4R, LRFN2, CCSER2, ISM1, FOXJ2, CPNE5, SEC61B, ADAM19, IDH3A, P4HA2, LAMTOR2, CLEC4E, CAMLG, ZNF136, CIRBP, NLRC4, KLF12, TNFAIP3, SLC17A9, MYOM1, ARHGAP23, AGAP1, NTAQ1, GTF3C6, SPRYD4, FAS, SAP130, PTCH1, OSR2, NPRL2, ENO1, ASAH2B, FAM53B, TEAD3, LIMK2, C6orf136, ADAM28, TMEM63A, FAM227A, FAH, GATA3, KDELR2, MIGA1, HSD17B11, NFE2, DDR1, B4GALT2, OSGEP, ELANE, CYP27B1, LCK, SLC14A1, ACAA2, MRE11, LEPROTL1, MXD1, NDE1, NACC1, DEDD2, SLC2A5, CNP, PRDM1, TMEM117, RFC4, ZNRF1, FPR1, SPTBN1, KLHDC2, TXNL4A, ZNF593, TMED2, ACBD5, BCAM, RARA, SLAMF8, PIPOX, SGSH, PYHIN1, CACNB1, FLOT1, CORO2B, FKBP8, GIGYF1, HMBS, PLVAP, SLC1A3, ARMC5, PARP9, TBC1D10C, PLEKHA6, SVIP, SIAH3, ZYX, ALMS1, GOLGA8B, ZNF800, CYTH1, MYD88, KLC3, SP4, PHOSPHO1, SH2D1B, TLR7, POGK, PIK3CB, LTF, SORL1, MAPRE2, ANXA2, PTGER4, DYSF, PPP1R11, BNC2, CH25H, ANLN, DDAH2, RBM47, SEC11C, MOB1A, C1QTNF3, BUB1, NEDD8, COX6A1, INTS10, PEF1, CALU, ZBED2, TRAPPC14, MAN1A1, PLAGL2, GOLGA4, FPR2, AKAP7, IFITM2, ELL2, EIF4A2, CTSH, RNFT1, SIGLEC10, TOB2, MBD3, F5, DNAJC6, VPS35, DHX33, MLEC, PRKCD, UBAP1L, SELENOS, PTBP3, SRPK2, ZNF500, CNNM3, CCM2, PLOD3, SFN, IL27, NOLC1, PHC3, CCNB2, PRX, GLUD1, C1orf174, FGFRL1, KRT86, AHSP, OSBPL7, CEP15, PLIN2, AEN, CD247, KIF21A, CRTC3, YJEFN3, ZNF821, LILRA5, NUSAP1, APPL2, IRS1, SMOX, TRMT6, HDAC4, TGM2, KEL, LUZP1, WIPF1, NFATC4, IQCE, RHAG, UBA1, BHLHA15, SIAH1, SLC10A3, IFITM1, NECAP1, NDUFA5, TEF, CDK2, C1QB, PGAM1, CD53, ITSN1, ITGA9, GABARAPL2, YBX1, APP, RNF216, EHBP1L1, CEP112, MVP, CPLANE1, BAHD1, MBOAT1, MORN3, GYPC, S100A12, FBXW4, MPP1, TSEN54, TECPR1, SEC13, NCOA4, ZBTB40, TRIB2, ENO3, NEDD4L, ACCS, SKAP2, ARHGAP15, ADGRE1, XK, LYRM2, ZDHHC14, ADIPOR1, COL24A1, ZFP92, ZNF554, DUSP2, TSPAN17, ELMO2, TMEM45B, CBY1, STEAP4, EFHC1, RHCE, HNRNPM, SMIM24, MTRF1L, FBXO7, MAN1B1, FAM199X, NPAT, HNRNPF, KLHL28, PHF1, LYRM1, SERTAD1, RNF157, ARHGEF19, CTDSP1, STOM, GMCL1, PLEKHF1, POMT1, RBMXL1, PSMD4, GSN, ESYT1, MXD4, GMPPB, OSBP2, MBOAT7, SNAPIN, SETD1B, SAMD3, CRYBG1, ICMT, SLC1A7, RLIM, AP2M1, CEP170, EPHA1, GTF2IRD1, COX7A2, ZKSCAN3, ATP6V1D, ZNF217, ACTR3, RPN1, KCTD11, H3C10, IL16, TALDO1, CD40LG, RNASE3, IL15RA, YIPF1, PTPN4, CAD, HSPE1, NOP10, TAPBP, DTNBP1, AMMECR1, NARF, PGAM5, LLGL2, MT1G, PIK3AP1, CPNE2, GNG10, LTBP2, KMO, MAGT1, SLC2A6, ETS1, RGS12, TENM1, PLEK2, NANS, ABCF2, SEMA3G, MIEN1, EPHB6, CNDP2, ANO5, ZNF44, CHAC2, VAMP2, TNRC6C, CRELD2, NMRAL1, KCNA2, ABHD3, GCOM1, PSME2, ZNF566, UBE2L3, NFIX, CARNS1, GJC2, PIGL, AP2S1, JAK1, TNIP3, SYNJ2, PIM2, ANKRD13B, STK3, EPOP, ZDHHC11B, CHST11, ENTR1, SOCS2, MPDU1, RBM14, SEMA4C, AMER1, PSTPIP2, AGFG1, ZBTB42, KDM2B, ASGR2, ZNF395, PPP1R14B, TRIM58, CYSLTR2, ADAMDEC1, NDUFA8, PLXNC1, SEPTIN9, PYCR1, LRP5, NMT1, ZBTB33, HEATR6, PTH2R, NDST1, FES, CCDC126, SUCNR1, PABPN1L, HMGB1, RAB37, CPNE7, MRPS12, MGST1, FLT1, CD6, HRH2, KIFBP, GIPR, DGKQ, SLC25A37, SUMF2, LILRB2, PEX11B, TIGD7, GYPB, ITGAX, GCA, RFC2, FBN2, KIF2A, IER5L, DPAGT1, ACACB, BMI1, ETV6, WASHC4, DEPDC7, ARSB, SLC1A5, MICAL2, ACVRL1, LACC1, CXCL9, C3, FBXL20, LCN10, NOTCH1, LRIG2, A4GALT, FANCD2, SSBP2, LIMD2, CISD2, PRKCH, TMEM165, ABCB4, HSPA1A, PIH1D1, NDRG2, KNOP1, GAL3ST4, DNAJB1, BCL6, TP53INP1, CTSG, HPGD, PTTG1, HS6ST1, RDH10, KCND1, DCTPP1, AGL, DPYSL2, LMAN2, BMERB1, HSF4, ROM1, MAP3K6, JPT1, C16orf54, NT5DC3, ERP27, MTHFD1L, MTX1, SLC4A4, VSIG10L, TGFBR1, RIPOR3, CKAP2L, TSHZ3, PRKX, KLHL8, ADTRP, NLRC3, RNF44, R3HDM4, DEF6, PDZK1IP1, C1QA, FCRLB, HCFC1R1, GATAD1, RCN1, SPRED1, DERL3, DDX46, PNPLA6, NOG, TPP2, VWA5A, C11orf24, AMY2B, PDIA4, SLC37A2, TM9SF1, RTN2, ENOSF1, TSNARE1, PVR, ERGIC1, IL7, LGALS1, PRDX1, MFGE8, IKBIP, MAZ, NDUFB3, FAM78A, TRIM10, C15orf61, ETV7, NOP16, RPP40, ZNF276, FAM89A, BCL11B, CXCR4, EEIG1, FAM89B, KLF5, AFF1, ATPSCKMT, PCNX2, STK4, CLEC7A, PRDX3, TLE5, PER1, CDR2, HLA-DMA, UBE2L6, LGR6, EPHA4, GPR174, PPP1R2, APOL1, DYNC2H1, RABGAP1L, NCOR2, UBASH3B, CD99L2, CEACAM1, COPS7A, ATP2A2, MRPL24, GPI, DNAJC3, KDM3A, KLF1, EIF2S2, TRIP13, HABP4, CCDC194, DLEC1, FAM184A, LTBP3, CDC25B, CLK1, KIZ, MEGF6, RABEP1, LAT, SLC35A2, MCMBP, CCNG1, TPGS2, PDE7A, UBE2D1, POLR3D, TNFAIP6, HLA-DMB, SERPINB1, ERVH48-1, POLR2L, CCDC191, UBASH3A, H1-2, ZNF266, CEACAM3, VAV1, ST3GAL4, KLHL36, UBR3, UBE2J2, TRAF5, RETN, BAG6, C12orf57, POP7, BGLAP, CDKN1B, APOO, TLE1, PPP1R13B, NHERF1, MAPK11, MANBA, HMG20A, VIPR1, NOPCHAP1, PCED1B, WNT7A, LY9, AMIGO1, EZH1, CD163, PCDH1, ABCA2, FADS2, TBC1D22B, CKLF, IWS1, ZMYM2, AP3D1, ARRDC2, MIB1, HDGFL3, ABHD14B, FRA10AC1, NPC1L1, SYNJ1, SLC16A10, DNASE1L2, VPS25, GRAP2, SLC25A13, UQCR10, OTULINL, HPRT1, FGFBP2, XBP1, CCND3, HS3ST3B1, F2RL1, HDAC5, TXLNA, RTL10, MTPN, GRAP, PLAC8, BANF1, CD177, PPP1R13L, SLC18B1, SNCB, CRTAP, C2CD4B, NKD1, PSMG1, CTSF, AQP3, APOL2, CCDC6, CTDSP2, SLC25A45, INSL3, NECTIN2, PNMA1, MYBL1, MYC, SNCA, ACTN1, ZDHHC9, SLC25A19, YWHAE, GNA15, FAM162A, ENPP2, UBXN7, RASSF3, SPSB3, CREB1, FHL3, KLHL22, MTRFR, IL2RA, FAM117B, SIAE, MAPK12, PREX1, ZFP90, NLRP7, AURKB, TSPO, CKAP4, CD3G, TMCC3, TMOD1, CFLAR, MCEMP1, CTC1, KLHDC1, SHD, ST8SIA4, EMD, TJP3, TMEM45A, ACP2, TIMM8B, ZFP36L2, PPIL1, TMED9, GREM2, CLDN5, OR2W3, FFAR2, ZMYND15, SH2B2, AHCY, ARHGEF17, TMC8, NDUFC2, SLC35C1, KCNJ14, QARS1, CLIC4, SHISA7, PAICS, HSD11B1, PTPN1, MEX3C, VAMP1, RNF123
Column: 13040_2024_374_MOESM3_ESM.csv--hgnc_symbol

Genes (25): IL34, CAPN8, GREM2, HBG1, MYL4, WLS, CRISPLD2, TNFAIP6, MYH11, PDK4, SLC6A19, BCAM, SRGAP1, COL13A1, SEMA6A, SDS, ANKRD22, TMT1B, THEM5, SPTB, SMIM1, SOX6, ERFE, FFAR3, HEMGN
Column: 13040_2024_374_MOESM4_ESM.csv--HGNC_symbol

Paper: PMC11241886
